Paper: PMC6587958
Source: Rummagene, which extracts columns of genes from supplementary tables. Genes are given as human symbols even where the study used another organism, and not in the table's order.

Column: MED-39-1053.nxml--TLR
Caption: however, they all have conserved functions, namely the activation of inflammatory mediators. Humans have **1**  Natural and synthetic ligands for TLRsTLR2 (1/6)TLR3TLR4TLR5TLR7TLR8TLR9TLR10
Genes (7): TLR10 TLR3 TLR4 TLR5 TLR7 TLR8 TLR9
